Paper: PMC7255108
Source: Rummagene, which extracts columns of genes from supplementary tables. Genes are given as human symbols even where the study used another organism, and not in the table's order.

Column: koni-09-01-1744947.nxml--Gene
Caption: cohort, as well as the numbers of patients affected by neoepitopes of these genes (**Table 1**)  Neoantigens in BRCA driver genesTP53PIK3CACDH1GATA3MAP3K1RUNX1ERBB2NCOR1TBX3PIK3R1RB1FOXA1GPRIN2MAP2K4SF3B1HLA-DRB5ZFP36L1CBFBTBL1XR1CTCFGPS2ASXL2MYBCDKN1BCASP8FAM86B1FAM20 CFBXW7HIST1H2BCKRASZFP36L2WSCD2PTGER2AQP12AZP4RAB42PTEN
Genes (35): TBL1XR1, FBXW7, MYB, ZFP36L1, CTCF, GPRIN2, PIK3R1, RB1, ZFP36L2, FAM86B1, CBFB, ASXL2, WSCD2, PTEN, RAB42, HLA-DRB5, SF3B1, MAP2K4, AQP12A, CDKN1B, GPS2, FOXA1, ZP4, ERBB2, PIK3CA, TP53, GATA3, CASP8, KRAS, NCOR1, RUNX1, TBX3, CDH1, PTGER2, MAP3K1
